Paper: PMC7046471
Source: Rummagene, which extracts columns of genes from supplementary tables. Genes are given as human symbols even where the study used another organism, and not in the table's order.

Column: elife-50342-supp2.xlsx-Table-Unnamed_1
Caption: parameters from our dynamical ODE model fits (Materials and methods and Supplementary files 1, **2**)  Description of chemical species in the ODE model
Genes (11): SUPT20H, C9, C3, BBS9, C12orf57, C5, C2, PLAC8, C4A, C7, C6
